Paper: PMC10160386
Source: Rummagene, which extracts columns of genes from supplementary tables. Genes are given as human symbols even where the study used another organism, and not in the table's order.

Column: fgene-14-1144945.pdf-2-gene_name
Genes (37): ABCC1 APBA2 ATP2B2 COL27A1 CST2 CTBS CTPS1 DHRS2 EN1 FABP7 FNDC1 FUT8 FXYD2 HTN1 HTN3 ITGA9 KLK1 MEX3A MFAP2 OBP2B PDCD4 PLSCR3 PON3 PRAME SH3BGRL2 SLC13A5 SLC9A1 SMR3B SOX4 STATH STMN1 TBX1 TP53 TRO TTYH1 TUBA1A WWC1

Column: fgene-14-1144945.nxml--gene_name; DataSheet2.DOCX-0-gene_name; Table2.DOCX-0-gene_name
Caption: NSG tissues (p < 0.05 and log2-fold-change>1). The top 20 DEGs are shown in **Table 2**  Top 20 up and downregulated DE-mRNAsCOL27A1APBA2TUBA1ATBX1FNDC1PLSCR3FABP7TP53ABCC1EN1MFAP2MEX3APRAMESTMN1TROOBP2BITGA9TTYH1SOX4CASC15CST2SMR3BKLK1CTBSDHRS2STATHSH3BGRL2HTN1SLC13A5SLC9A1HTN3PON3FXYD2WWC1PDCD4CTPS1FUT8ATP2B2BLMPRR27
Genes (39): ABCC1 APBA2 ATP2B2 BLM COL27A1 CST2 CTBS CTPS1 DHRS2 EN1 FABP7 FNDC1 FUT8 FXYD2 HTN1 HTN3 ITGA9 KLK1 MEX3A MFAP2 OBP2B PDCD4 PLSCR3 PON3 PRAME PRR27 SH3BGRL2 SLC13A5 SLC9A1 SMR3B SOX4 STATH STMN1 TBX1 TP53 TRO TTYH1 TUBA1A WWC1
